Paper: PMC13415819
Source: Rummagene, which extracts columns of genes from supplementary tables. Genes are given as human symbols even where the study used another organism, and not in the table's order.

Column: 41467_2026_75501_MOESM11_ESM.xlsx-Fig_3b-Unnamed_3
Genes (12): MAPK1 CDK1 PRKG1 PDPK1 CSNK2A1 PRKACA PAK1 AKT1 PRKD1 PDK2 PDK1 CDK2

Column: 41467_2026_75501_MOESM11_ESM.xlsx-Fig_3b-Unnamed_13
Genes (25): CDK1 RPS6KA1 PDK1 AKT1 MAPKAPK2 CSNK2A1 MAPK3 AKT2 PDK2 MAPK1 SGK1 RPS6KB1 PRKCD PRKACA RPS6KA3 CDK2 PRKCA MAPK11 GSK3B PDPK1 CDK5 PRKD1 PRKAA1 MTOR PRKG1
